Source: Rummagene, which extracts columns of genes from supplementary tables. Genes are given as human symbols even where the study used another organism, and not in the table's order.

Genes (826): ACSL1, ACTB, ACTN1, ACTR2, ACTR3, ADD3, ADGRE5, ADGRG3, AHNAK, AIF1, AKAP13, AKAP9, AKNA, ALOX5AP, ANKRD11, ANKRD12, ANP32B, ANXA1, ANXA11, APOBEC3A, AQP9, AREG, ARF1, ARF4, ARF6, ARGLU1, ARHGAP15, ARHGAP26, ARHGAP9, ARHGDIB, ARID1A, ARID5B, ARL4C, ARL6IP1, ARL6IP5, ARLN, ARPC2, ARPC3, ARPC5, ARRB2, ARRDC3, ASAH1, ATF4, ATP1B3, ATP2B1, ATP5F1E, ATP5MC2, ATP5ME, ATP6V0B, ATP6V0E1, ATP6V1B2, ATRX, ATXN2L, B2M, B3GNT5, B4GALT1, BASP1, BAZ1A, BCL11B, BCL2A1, BCL3, BCL6, BCLAF1, BHLHE40, BIRC3, BOD1L1, BPTF, BRAF, BRD2, BRI3, BTF3, BTG1, BTG2, BZW1, C5AR1, C6orf62, CALM1, CALM2, CAMK1D, CAP1, CAPZA1, CAPZB, CASP4, CASP8, CAST, CBLB, CBX4, CCDC59, CCL4, CCL5, CCNH, CCNI, CCNL1, CCT4, CD164, CD2, CD37, CD3D, CD3E, CD3G, CD44, CD48, CD52, CD53, CD55, CD63, CD69, CD74, CD8A, CD96, CD99, CDC14A, CDC42EP3, CDC42SE1, CDC42SE2, CDKN1A, CEBPB, CEBPD, CELF2, CEMIP2, CFL1, CFLAR, CH25H, CHCHD2, CHD1, CHD2, CHMP1B, CHMP4B, CIRBP, CITED2, CLEC2B, CLEC2D, CLEC4E, CLEC7A, CLIC1, CLK1, CMIP, CMTM6, CNBP, CNN2, CNOT6L, COMMD6, COTL1, COX6C, COX7C, COXFA4, CPD, CPPED1, CREBRF, CREM, CRYBG1, CSDE1, CSF2RB, CSF3R, CSRNP1, CSTB, CTSS, CUL3, CWC15, CWC25, CXCL1, CXCL16, CXCL8, CXCR2, CXCR4, CYCS, CYFIP2, CYRIB, CYTIP, DAPK1, DAZAP2, DDX17, DDX21, DDX24, DDX3X, DDX5, DEDD2, DGKA, DHRS7, DNAJA1, DNAJB1, DNAJB9, DOCK8, DOK3, DUSP1, DUSP2, DUSP4, DUSP5, DUSP6, DYNLL1, EAPP, EEF1A1, EEF1B2, EEF1D, EEF2, EGR1, EIF1, EIF1AX, EIF2S3, EIF3A, EIF3E, EIF3F, EIF3H, EIF4A2, EIF4A3, EIF4B, EIF4G2, EIF4H, EIF5, ELF1, ELL2, ELMO1, EMB, EML4, EP300, ERGIC1, ETF1, ETS1, ETS2, EVI2B, EWSR1, EZR, FAM107B, FAM120A, FAM177A1, FAS, FAU, FBXO33, FCER1G, FCGR3B, FCMR, FGR, FKBP5, FMNL1, FNBP1, FOS, FOSB, FOSL2, FOXN3, FOXO3, FPR1, FTH1, FTL, FYB1, FYN, G0S2, G3BP2, GADD45A, GADD45B, GAPDH, GATA3, GBP2, GCA, GLUL, GMFG, GNA13, GNAI2, GNAI3, GNAS, GNB1, GPCPD1, GPR171, GPR183, GPR65, GPSM3, GRB2, GSPT1, H2AZ1, H2AZ2, H3-3A, H3-3B, H4C3, HCK, HCLS1, HERPUD1, HERPUD2, HEXIM1, HINT1, HLA-B, HLA-C, HLA-DPA1, HLA-DPB1, HLA-DRA, HLA-DRB1, HLA-E, HLA-F, HMGB1, HMGB2, HMGN1, HMGN2, HNRNPA0, HNRNPA1, HNRNPA2B1, HNRNPC, HNRNPDL, HNRNPH1, HNRNPK, HNRNPU, HNRNPUL1, HSP90AA1, HSP90AB1, HSP90B1, HSPA1A, HSPA1B, HSPA5, HSPA8, HSPE1, HSPH1, ICAM1, ID2, IER2, IER3, IER5, IFI16, IFITM2, IFNGR1, IFNGR2, IFRD1, IGF2R, IGSF6, IKZF1, IKZF3, IL10RA, IL1B, IL1R2, IL1RN, IL2RB, IL2RG, IL32, IL7R, INPP5D, IQGAP1, IQGAP2, IRAK3, IRF1, IRF2BP2, IRS2, ISCU, ITGAX, ITGB1, ITGB2, ITK, ITM2A, ITM2B, ITPRIP, IVNS1ABP, JMJD1C, JMY, JUN, JUNB, JUND, KCNAB2, KDM6B, KHDRBS1, KLF2, KLF6, KMT2E, KPNB1, LAPTM4A, LAPTM5, LASP1, LCP1, LCP2, LDHA, LEF1, LENG8, LEPROTL1, LILRB3, LIMK2, LITAF, LMNA, LRG1, LRP10, LRRC8C, LRRFIP1, LSP1, LYN, LYZ, MACROH2A1, MAF, MAFF, MAN1A2, MAP1LC3B, MAP3K2, MAP3K8, MARCHF6, MARCKS, MATR3, MAX, MBNL1, MBP, MCL1, MEF2D, MEGF9, METTL9, MID1IP1, MIDN, MKNK2, MME, MNDA, MORF4L1, MRPL1, MSL1, MSN, MT-ATP6, MT-ATP8, MT-CO1, MT-CO2, MT-CO3, MT-CYB, MT-ND1, MT-ND2, MT-ND3, MT-ND4, MT-ND4L, MT-ND5, MT2A, MTCH1, MTDH, MTPN, MXD1, MYADM, MYH9, MYL12A, MYL12B, MYO1F, N4BP1, NACA, NAMPT, NAP1L1, NBEAL1, NCF2, NCOA2, NCOR2, NDFIP1, NDUFA1, NDUFS5, NEDD9, NFE2L2, NFIL3, NFKBIA, NFKBIZ, NIBAN1, NIPBL, NKTR, NOP10, NOP56, NOP58, NPM1, NR3C1, NR4A1, NR4A2, NSA2, NUCKS1, NUCLEOLIN, NUMB, OAZ1, ODC1, OGA, OSBPL8, OST4, P2RY10, PABPC1, PAIP2, PARP8, PBXIP1, PCBP1, PCBP2, PDCD4, PDE3B, PDE4B, PEBP1, PECAM1, PELI1, PFKFB3, PFN1, PGK1, PHACTR1, PHC2, PIK3IP1, PIK3R1, PIK3R5, PILRA, PIM2, PIM3, PIP4K2A, PITPNC1, PLAUR, PLEK, PLP2, PLXNC1, PMAIP1, PNISR, PNP, PNPLA8, PNRC1, POLR2A, PPDPF, PPIA, PPIF, PPIG, PPP1CB, PPP1R12A, PPP1R15A, PPP1R15B, PPP1R18, PPP1R2, PPP2R5C, PRDM1, PRDM2, PREX1, PRKCB, PRKCH, PRPF38B, PRR13, PRRC2C, PSAP, PSMB1, PSMB4, PTBP1, PTEN, PTGER4, PTGES3, PTGS2, PTMA, PTP4A2, PTPN1, PTPRC, PTPRE, RAB1A, RAB7A, RAC1, RAC2, RACK1, RAD21, RAN, RANBP2, RAP1A, RB1CC1, RBBP6, RBM25, RBM3, RBM39, RBMS1, RCAN3, REL, RESF1, RGCC, RGS1, RGS10, RGS2, RHOA, RHOG, RHOH, RILPL2, RIPK2, RIPOR2, RNF130, RNF144B, RNF149, RNF19A, RNF19B, RNF213, ROCK1, RPL10, RPL10A, RPL11, RPL12, RPL13, RPL13A, RPL14, RPL15, RPL18A, RPL19, RPL21, RPL22, RPL23, RPL23A, RPL24, RPL26, RPL27, RPL27A, RPL28, RPL29, RPL3, RPL30, RPL31, RPL32, RPL34, RPL35, RPL35A, RPL36, RPL36AL, RPL37, RPL37A, RPL38, RPL39, RPL4, RPL41, RPL5, RPL6, RPL7, RPL7A, RPL8, RPL9, RPLP0, RPLP1, RPLP2, RPS11, RPS12, RPS13, RPS14, RPS15, RPS15A, RPS16, RPS18, RPS19, RPS2, RPS20, RPS21, RPS23, RPS24, RPS25, RPS26, RPS27, RPS27A, RPS28, RPS29, RPS3, RPS3A, RPS4X, RPS5, RPS6, RPS7, RPS8, RPSA, RSF1, RSRP1, RTN3, RTN4, RUBCNL, RUNX3, RYBP, S100A10, S100A11, S100A4, S100A6, S100A8, S100A9, SAMHD1, SAMSN1, SAP18, SARAF, SAT1, SBDS, SC5D, SCLT1, SDCBP, SEC14L1, SELENOK, SELENOT, SELL, SEMA4D, SEPTIN6, SEPTIN9, SERF2, SERINC1, SERINC3, SERP1, SERPINA1, SERPINB1, SERPINB9, SET, SF1, SF3B1, SFPQ, SGK1, SH3BGRL3, SH3BP5, SH3KBP1, SIK1, SIRPB1, SLA, SLC11A1, SLC25A3, SLC25A37, SLC2A3, SLC38A1, SLC3A2, SLC7A5, SLFN5, SLTM, SMAP2, SMCHD1, SNRPD2, SNRPG, SNX9, SOCS3, SOD1, SOD2, SON, SORL1, SP100, SP110, SPOCK2, SPTAN1, SPTY2D1, SQSTM1, SRGN, SRP14, SRPRA, SRRM1, SRSF11, SRSF2, SRSF3, SRSF5, SRSF7, SSB, SSH2, ST13, STAT1, STAT3, STAT4, STAT5B, STK17A, STK17B, STK4, STX11, SUB1, SUMO2, SUSD6, SYAP1, TAF1D, TAF7, TAGAP, TAGLN2, TANK, TAP1, TAX1BP1, TBXAS1, TENT5C, TERF2IP, TESPA1, THEMIS2, TLN1, TLR2, TMA7, TMBIM6, TMED10, TMEM258, TMEM50A, TMEM59, TMSB10, TMSB4X, TNFAIP2, TNFAIP3, TNFAIP6, TNFRSF1B, TNFSF8, TNRC6B, TOMM20, TOMM7, TOP1, TPM3, TPM4, TPR, TPT1, TRA2B, TREM1, TRIB1, TRIM22, TRIR, TRMT112, TSC22D3, TSPAN14, TSPYL2, TUBA1B, TXN, TXNIP, TYROBP, UBA52, UBB, UBE2B, UBE2D2, UBE2D3, UBE2R2, UBXN4, UCP2, UQCRB, UQCRH, UQCRQ, USP10, USP15, USP36, VAMP2, VAPA, VASP, VEGFA, VIM, VMP1, VNN2, VSIR, WAS, WBP11, WBP2, WDR1, WIPF1, WSB1, WTAP, XPO6, YBX1, YME1L1, YPEL3, YWHAB, YWHAE, ZBTB20, ZC3H12A, ZC3H6, ZC3HAV1, ZFAND5, ZFP36, ZFP36L1, ZFP36L2, ZNF267, ZNF281, ZNF331
Column: 41467_2025_61422_MOESM4_ESM.xlsx-Sheet1-Supplementary_Table_2_Up-regulated_and_down-regulated_genes_in_Cluster_C_vs_Clusters_A_and_B_in_the_BD_Rhapsody_dataset

Genes (2054): AAK1, AASS, ABCA1, ABCA5, ABCC3, ABCC5, ABCD3, ABCG1, ABHD2, ABHD5, ABI2, ABI3, ABT1, ACADVL, ACAP2, ACAT1, ACAT2, ACBD5, ACBD6, ACO1, ACOT9, ACSL1, ACSL3, ACSL4, ACTL6A, ACTMAP, ACVR2A, ADA2, ADAM17, ADAM19, ADAP2, ADAT2, ADCY7, ADD3, ADGRB3, ADGRE5, ADGRG1, ADH5, ADIPOR1, ADO, ADPRH, ADRB2, ADSS2, AFF3, AGGF1, AGO1, AGO2, AGO3, AGPS, AGTPBP1, AHI1, AHNAK, AIG1, AIMP1, AKT2, ALAD, ALAS1, ALDH2, ALDH7A1, ALG10B, ALS2, AMFR, AMMECR1L, AMPD2, ANAPC5, ANAPC7, ANGEL2, ANKIB1, ANKRD12, ANKRD13C, ANKRD22, ANKRD26, ANKRD28, ANKRD36, ANKRD49, ANO6, ANTXR2, ANXA11, ANXA2R, ANXA4, ANXA7, AOAH, AP1B1, AP1S2, AP3B1, AP3S1, AP3S2, AP4B1, AP5M1, APAF1, APBB1IP, APC, APLP2, APOL6, APPBP2, APPL2, APTX, AQP9, AQR, ARAP2, AREL1, ARF3, ARHGAP1, ARHGAP12, ARHGAP17, ARHGAP21, ARHGAP24, ARHGAP26, ARHGAP30, ARHGAP5, ARHGAP9, ARHGEF3, ARHGEF40, ARHGEF6, ARID3A, ARIH2, ARL14EP, ARL15, ARL4C, ARL5A, ARL8B, ARMCX3, ARMCX6, ARPC1B, ARPC4, ARRB1, ARRB2, ARRDC2, ASAH1, ASB1, ASCC1, ASCC3, ASH1L, ATAD1, ATAD5, ATF2, ATF4, ATF5, ATF7IP2, ATG10, ATG13, ATG3, ATP10D, ATP11B, ATP13A3, ATP2A2, ATP2B1, ATP2B4, ATP2C1, ATP6AP1, ATP6AP2, ATP6V0A2, ATP6V0B, ATP6V0D1, ATP6V1B2, ATP8B1, ATP9B, ATRN, ATXN7L3B, AXL, AZI2, AZIN1, B2M, B3GNT2, B3GNT5, BAP1, BARD1, BAZ1A, BCAP29, BCAT1, BCL11A, BCL11B, BCL2, BCL2L11, BCL6, BCO2, BEX4, BHLHE41, BIN2, BIRC3, BLMH, BLOC1S6, BLTP1, BLVRA, BLZF1, BMP2K, BMPR2, BMS1, BNC2, BNIP1, BNIP3L, BOD1L1, BORCS7, BPTF, BRAF, BRD10, BRD8, BRWD1, BSDC1, BST2, BTBD18, BTBD9, BTD, BTG3, BTLA, BTN2A2, BUD23, BZW2, C14orf119, C1D, C1QA, C1QB, C1QC, C3, C3orf62, C5AR1, C5AR2, C5orf15, C9orf72, C9orf85, CAAP1, CACNG2, CADM1, CALHM6, CALR, CAMK1D, CAMK2D, CAMSAP2, CAPNS1, CAPRIN1, CAPRIN2, CAPZB, CARD8, CASP10, CASP3, CASP8AP2, CASS4, CAT, CATIP, CAVIN1, CBLB, CBLL1, CCDC117, CCDC12, CCDC144A, CCDC18, CCDC181, CCDC32, CCDC66, CCDC69, CCDC82, CCDC97, CCL2, CCNB1, CCND2, CCNDBP1, CCNG1, CCNK, CCNL1, CCNL2, CCNT2, CCNY, CCPG1, CCR1, CCR5, CCR7, CCSAP, CCT3, CD101, CD14, CD163, CD2, CD226, CD274, CD2AP, CD300A, CD300LB, CD36, CD3E, CD3G, CD69, CD81, CD93, CDC14A, CDC16, CDC27, CDC40, CDC42EP3, CDC42SE1, CDC50A, CDC6, CDC73, CDCP1, CDH23, CDK12, CDK13, CDK15, CEBPB, CENPC, CENPF, CEP128, CEP295, CEP350, CEP41, CEP43, CEP44, CEP68, CEP78, CEP83, CEP85L, CEP95, CFAP65, CFDP1, CFL1, CGRRF1, CHCHD7, CHD4, CHD6, CHKA, CHM, CHML, CHMP2A, CHSY1, CHTOP, CISD2, CKAP2, CKAP5, CLASP2, CLCN3, CLCN6, CLDND1, CLEC2D, CLEC4A, CLEC7A, CLIC2, CLK4, CLN5, CLNK, CLNS1A, CLTA, CLU, CMC1, CMC2, CMSS1, CNDP2, CNEP1R1, CNIH1, CNN2, CNOT6L, CNOT7, CNPPD1, CNST, COA1, COBLL1, COG2, COG3, COG4, COIL, COL24A1, COL4A1, COMMD2, COMMD3, COMMD8, COMMD9, COMT, COPG1, COPS2, COPS3, COPS5, COPS6, COTL1, COX11, COX20, COX8A, CPA3, CPA5, CPEB4, CPED1, CPPED1, CPSF2, CPSF3, CPSF7, CRBN, CREB1, CREB3L2, CREB5, CREBRF, CREG1, CRTAP, CRYBG1, CRYL1, CRYZL1, CSF1R, CSF2RB, CSF3R, CSNK1D, CSRNP1, CSRP1, CST3, CSTF2, CSTPP1, CTDNEP1, CTDSP2, CTDSPL2, CTLA4, CTNNA1, CTNND1, CTR9, CTSA, CTSC, CTSH, CTSL, CTTNBP2NL, CUL1, CUL2, CUL3, CUL4B, CUL5, CUX1, CWC27, CX3CR1, CXCL16, CXCL8, CXCL9, CYC1, CYFIP1, CYP20A1, CYREN, CYRIA, CYSLTR1, CYTH1, CYTH4, CZIB, DAB2, DACH1, DCAF7, DCAF8, DCK, DCPH1, DCTN1, DCTN5, DCUN1D1, DCUN1D3, DDHD1, DDI2, DDOST, DDX10, DDX20, DDX46, DELE1, DENND1B, DENND4C, DEXI, DGCR2, DGKD, DGKE, DHDDS, DHRS7, DHRS9, DHTKD1, DHX15, DICER1, DIP2B, DIPK1A, DIS3, DISC1, DLD, DLG1, DMAC2L, DMXL1, DNAAF9, DNAJA4, DNAJB11, DNAJB14, DNAJB2, DNAJB4, DNAJB6, DNAJC10, DNAJC13, DNAJC14, DNAJC15, DNAJC19, DNMT1, DNMT3A, DOCK11, DOCK4, DOCK5, DPM1, DPP8, DRAM2, DROSHA, DSC2, DSE, DSTYK, DTNA, DTX3L, DUS4L, DUSP1, DUSP3, DUSP4, DUSP5, DYNC1H1, DYNC1I2, DYNLT3, DYRK1A, DYRK4, DZIP3, EBF1, EBNA1BP2, ECD, ECPAS, EEA1, EED, EEF1E1, EEF2, EEIG2, EFCAB14, EFHD2, EFL1, EFTUD2, EGR2, EGR3, EI24, EID1, EIF1AX, EIF2AK1, EIF2AK4, EIF2S1, EIF2S2, EIF3E, EIF3F, EIF3J, ELF2, ELK4, ELMO2, ELP2, EMB, EMG1, EMP1, ENPP1, ENPP3, ENPP4, ENSA, EP400, EPB41, EPB41L2, EPB41L3, EPM2A, EPM2AIP1, EPRS1, EPS8, EPSTI1, ERAL1, ERC1, ERCC1, EREG, ERG, ERGIC2, ERGIC3, ERN1, ERV3-1, ESCO1, ESD, ESYT2, ETFDH, ETS2, ETV3, ETV5, EVI5, EXOC1, EXOC4, EXOC5, EXOC6, EXOC7, EXOSC2, EXOSC7, EXT1, F13A1, F5, FAAH2, FADS1, FADS2, FAF1, FAM107B, FAM110B, FAM120A, FAM120AOS, FAM135A, FAM13A, FAM168A, FAM168B, FAM204A, FAM76A, FANCL, FANCM, FAR1, FAR2, FARSB, FASTKD1, FASTKD2, FAU, FBXL20, FBXO21, FBXO3, FBXO34, FBXO7, FBXW7, FCER1A, FCGR1A, FCGR2A, FCGR2B, FCGR3A, FCGR3B, FCGRT, FCHO2, FCN1, FER, FERMT2, FGD4, FGR, FILIP1L, FIS1, FLAD1, FLNB, FMN1, FMNL1, FMNL2, FMNL3, FMO5, FMR1, FNBP1, FNDC3A, FNIP1, FNTA, FPR1, FPR3, FRMD4A, FRMD4B, FRS2, FRY, FRYL, FSAF1, FTL, FTO, FUNDC1, FUT8, FYN, FYRD1, G2E3, GAB3, GABARAPL1, GABPB1, GABPB2, GADD45B, GAL3ST4, GALNT1, GALNT10, GALNT11, GALNT2, GALNT6, GANAB, GANC, GAPVD1, GARS1, GART, GBF1, GBP1, GBP2, GBP5, GCC2, GCLC, GCSAML, GDAP2, GDF11, GDI2, GEMIN6, GEN1, GGA1, GGA2, GGA3, GGCX, GGT5, GID8, GIGYF2, GIMAP2, GIMAP4, GIMAP6, GIMAP7, GLIPR2, GLRX3, GLYR1, GM2A, GMCL1, GMFB, GNAI2, GNAL, GNB1, GNPAT, GNPDA1, GNPTAB, GNS, GOLGA3, GOLGA4, GOLPH3L, GOLT1B, GON4L, GOSR2, GOT1, GPATCH2L, GPATCH8, GPBP1L1, GPCPD1, GPD1L, GPD2, GPHN, GPN1, GPNMB, GPR155, GPR18, GRAP2, GRHPR, GRIK1, GRIPAP1, GRK3, GRN, GSAP, GSN, GSTM3, GSTO2, GSTP1, GTF2F1, GTF2H1, GTF3C6, GTPBP4, GUCD1, GXYLT1, GYG1, GZF1, GZMA, H2AZ2, H3-3A, HACL1, HAMP, HAUS5, HAUS6, HBEGF, HDAC7, HDC, HDDC2, HDGFL3, HEATR5B, HECA, HECTD1, HECTD2, HELB, HELZ, HERC1, HERC4, HERC6, HES1, HEXA, HEXB, HGF, HGSNAT, HIBCH, HIF1AN, HIGD2A, HIKESHI, HINFP, HIP1, HIPK3, HIVEP1, HIVEP3, HK1, HLA-A, HM13, HMG20A, HMGB2, HMGN1, HMGXB4, HMOX1, HNRNPM, HOMER2, HOOK3, HPGD, HRH2, HS2ST1, HS3ST3B1, HSD17B7, HSF2, HSPBAP1, HTATIP2, HTATSF1, HTRA1, HUS1, HUWE1, ICA1, ICAM1, ICE1, ICE2, IDH3B, IDO1, IER5, IFI30, IFIH1, IFIT2, IFITM3, IFNAR1, IFNG, IFT172, IFT80, IGBP1, IGF1, IGF2R, IGSF10, IKZF1, IKZF2, IL10, IL10RA, IL13RA1, IL18R1, IL1B, IL1R2, IL1RAP, IL1RAPL1, IL1RN, IL21R, IL2RA, IL33R, IL4I1, IL6R, IL6ST, IL7R, ILF3, IMPACT, ING1, ING3, INHBA, INO80, INPP4B, INPP5B, INSIG1, INSR, IPO5, IPO9, IQCB1, IRAK3, IRAK4, IRF2, ISG20L2, ITFG2, ITGA9, ITGAE, ITGAL, ITGAM, ITGAX, ITGB2, ITK, ITM2A, ITPR1, ITPR2, ITSN1, IVNS1ABP, JADE2, JAK2, JAK3, JAKMIP2, JAZF1, JCHAIN, JDP2, JMJD6, JMY, JUND, KANK1, KAT6A, KAT7, KBTBD3, KCNAB2, KCNMB1, KCNQ3, KCTD1, KCTD12, KCTD20, KDELR1, KDELR2, KDM3B, KDM4C, KDM5C, KDM6B, KDSR, KIAA0319L, KIAA0930, KIF16B, KIF1B, KIF20B, KIF27, KIN, KIT, KLF10, KLF2, KLF4, KLF7, KLHL24, KLHL28, KLHL5, KLHL9, KLRB1, KLRD1, KLRG1, KMT5B, KNOP1, KNSTRN, KNTC1, KPNA4, KPNA5, KPNB1, KRAS, KRR1, KRTAP10-10, L3MBTL4, LAMP1, LAMP2, LAMTOR4, LANCL1, LAPTM5, LARP1, LARP4, LAS1L, LAT2, LATS2, LAX1, LCLAT1, LDLR, LDLRAD4, LEMD3, LEO1, LETM1, LGALS3, LGALS9, LGALSL, LGMN, LHFPL2, LIF, LIN52, LIN7C, LMBR1L, LMO4, LNPEP, LOC400499, LPAR5, LPGAT1, LPIN1, LPIN2, LRBA, LRCH3, LRCH4, LRP1, LRPPRC, LRRC58, LRRC8D, LRRK1, LSG1, LSMEM1, LSP1, LTA4H, LTN1, LUZP1, LY96, LYPLA1, LYRM4, LYRM7, LYST, LYZ, LZIC, MACROH2A1, MAD2L1BP, MAF, MAFB, MAFF, MAFG, MAGED2, MAGEH1, MAGOH, MAML2, MAN1A2, MAN2B2, MAP1A, MAP1LC3B, MAP3K2, MAP3K7, MAP4K3, MAP7D1, MAPK1IP1L, MAPK6, MAPKAPK2, MAPKAPK5, MARCKS, MAST4, MATCAP1, MBD2, MCFD2, MCM3AP, MCMBP, MCTP2, MCUB, MDFIC, MDH1, MDN1, MEAF6, MED1, MED12L, MED23, MED28, MED29, MED31, MED4, MED6, MEF2A, MEF2C, MEF2D, MERTK, METTL13, METTL16, METTL3, MFAP1, MFSD1, MFSD11, MFSD6, MGAT1, MGRN1, MGST1, MGST2, MGST3, MICU1, MIDN, MIGA1, MIMS1, MITD1, MKI67, MKNK1, MKRN1, MLLT3, MLPH, MLXIP, MMP19, MMS19, MOB3A, MOB4, MON2, MPHOSPH10, MPHOSPH6, MPHOSPH8, MPI, MPV17, MRC1, MRE11, MRPL13, MRPL24, MRPL50, MRPS23, MRPS28, MRPS33, MRPS7, MS4A2, MS4A4A, MS4A4E, MS4A7, MSL2, MSR1, MT1E, MT1X, MTCH1, MTF1, MTF2, MTFR1L, MTHFD1, MTHFD1L, MTHFR, MTIF2, MTNAP1, MTPAP, MTRFR, MTSS1, MTUS1, MTX3, MXD1, MYC, MYH9, MYL4, MYLK, MYO1F, MYO5A, MYO9A, MYT1L, N4BP2, NAA15, NAA20, NAA25, NAA50, NAGA, NAGK, NAPA, NAT10, NBAS, NBEAL1, NBPF11, NBPF26, NBPF8, NCALD, NCAPD2, NCBP1, NCF2, NCOA2, NCOA7, NCOR1, NCOR2, NDFIP1, NDFIP2, NDUFA10, NDUFAF5, NDUFB5, NDUFC2, NDUFS2, NEB, NEDD1, NEDD4, NEK1, NEK9, NELFCD, NEMP1, NFAT5, NFATC1, NFATC2, NFIA, NFIC, NFX1, NFYB, NHLRC3, NIBAN1, NIF3L1, NINJ2, NIPAL3, NIPBL, NIPSNAP2, NIPSNAP3A, NIPSNAP3B, NLRP1, NLRP3, NME6, NMRK1, NMT2, NOC3L, NOD2, NOP58, NOTCH2, NPAT, NPC1, NPEPPS, NPL, NQO2, NR2C2, NRDC, NRIP1, NSD3, NSMCE1, NSUN4, NT5C2, NUBPL, NUDCD2, NUDT4, NUMA1, NUMB, NUP214, NUP42, NUP50, NUP62, NUP98, NUSAP1, NUTF2, NVL, NXT2, OAS1, OAT, OAZ1, OAZ2, ODF2L, OGA, OGFRL1, OGT, OLFML2B, OLFML3, OLR1, OPA3, OS9, OSBP, OSBPL10, OSBPL3, OSGEP, OSGEPL1, OSM, OSTM1, OTUD1, OTULINL, P2RX7, P2RY12, P2RY13, P2RY14, P3H2, PA2G4, PAAF1, PABIR3, PABPC4, PAFAH1B1, PAG1, PAICS, PAIP1, PAN2, PAPLN, PAPOLG, PAPSS1, PAPSS2, PARP1, PARP11, PARP4, PARP8, PARVB, PARVG, PAXBP1, PBDC1, PBX3, PCLAF, PCNA, PCNT, PCNX1, PCNX2, PDCD6, PDCD6IP, PDCL, PDCL3, PDE2A, PDE4D, PDE7A, PDGFB, PDHX, PDXK, PDZD11, PEA15, PECAM1, PER1, PEX19, PEX26, PEX3, PFKFB2, PFKFB3, PGBD1, PHACTR1, PHC1, PHC2, PHC3, PHEX, PHF11, PHF14, PHF21A, PHF8, PHIP, PHLDA1, PI4KB, PIAS2, PIBF1, PICALM, PIGA, PIGF, PIGP, PIGT, PIK3AP1, PIK3C3, PIK3CA, PIK3R1, PIK3R5, PIKFYVE, PIM1, PIP4P1, PIP5K1C, PITHD1, PITPNB, PKIB, PKNOX1, PLA2G2F, PLA2G7, PLAA, PLAGL1, PLAU, PLAUR, PLB1, PLBD1, PLEKHA3, PLEKHB2, PLK3, PLK4, PLN, PLRG1, PLXDC2, PMFBP1, PMM2, PMP22, PMPCB, PNRC1, POFUT1, POFUT3, POFUT4, POGZ, POLB, POLD3, POLDIP3, POLE3, POLG, POLK, POLR2C, POLR2K, POLR2L, POLR2M, POP4, POU2F1, POU2F2, PPARD, PPCS, PPFIA1, PPIF, PPIL3, PPM1B, PPM1H, PPP1R12B, PPP1R2, PPP2CA, PPP2R3C, PPP2R5A, PPP2R5E, PPP4R3A, PPRC1, PPWD1, PRAM1, PRCC, PRCP, PREX1, PRIM2, PRKACA, PRKAG1, PRKAR1A, PRKCA, PRKCE, PRKDC, PRMT2, PRMT9, PROSER1, PRPF18, PRPF38B, PRPS1, PRR14L, PRRC1, PRSS12, PRXL2A, PSMA2, PSMA3, PSMC1, PSMC6, PSMD13, PSMD4, PSMD5, PSME4, PTAFR, PTBP1, PTCD2, PTCD3, PTCH2, PTDSS1, PTGER4, PTGES3, PTGS2, PTK2B, PTP4A2, PTPN6, PTPN7, PTPRB, PTPRE, PTPRJ, PTPRO, PURB, PUS7L, PWP1, PWWP3A, QARS1, RAB10, RAB1A, RAB27B, RAB29, RAB2B, RAB31, RAB3D, RAB5A, RAB5C, RAB7B, RABEP1, RABGAP1L, RAC1, RAD23A, RAE1, RALBP1, RALGAPA2, RALY, RAP1A, RAP1B, RAP1GDS1, RAP2A, RAP2C, RAPGEF1, RAPGEF2, RAPGEF6, RARS2, RASAL2, RASSF4, RB1, RBBP4, RBM12, RBM14, RBM18, RBM19, RBM26, RBM33, RBM47, RBM48, RBM4B, RBMX, RCBTB2, RCSD1, RDX, RECQL, RELA, REST, REV1, RFC4, RFC5, RFTN2, RFX2, RFX7, RGS13, RHBDF2, RHEB, RHEX, RHOB, RHOG, RHOH, RICTOR, RIF1, RILPL2, RIN2, RLF, RMND5A, RNASEH2B, RNASEL, RNASET2, RNF10, RNF114, RNF115, RNF125, RNF130, RNF138, RNF139, RNF141, RNF144B, RNF145, RNF170, RNF19A, RNF20, RNF213, RNF216, RNF24, RNF34, RNF6, RNPEP, ROCK2, RPE, RPL18A, RPL26L1, RPL27A, RPL28, RPLP1, RPLP2, RPN1, RPP30, RPS2, RPS28, RPS5, RRBP1, RREB1, RSBN1, RTCB, RTN3, RUNX1T1, RUNX2, RUNX3, RWDD1, S100A10, S100PBP, S100Z, SAE1, SAMD4B, SAP30, SAR1A, SAR1B, SART3, SASS6, SATB1, SBNO1, SC5D, SCAF4, SCAMP2, SCAMP5, SCARB2, SCPEP1, SCYL3, SDAD1, SDC3, SDK2, SDS, SEC13, SEC14L1, SEC22C, SEC23IP, SEC24D, SEC31B, SEC63, SECISBP2, SEL1L3, SELENON, SELL, SELPLG, SEMA4D, SENP5, SENP6, SEPHS1, SEPTIN3, SEPTIN6, SERBP1, SERINC3, SERPINA1, SERPINE1, SERPINF1, SESN1, SESTD1, SETD1B, SETD4, SETDB1, SF1, SF3A3, SF3B2, SF3B3, SF3B4, SFMBT1, SFT2D1, SFT2D2, SFXN3, SGK1, SGPL1, SH2B3, SH2D1A, SH2D1B, SH3BP2, SH3KBP1, SH3YL1, SHMT2, SIDT1, SIGLEC10, SIK3, SIN3A, SIPA1L1, SIRPB1, SIRT1, SKIC8, SLA, SLC10A1, SLC10A7, SLC15A3, SLC1A3, SLC1A4, SLC22A15, SLC25A17, SLC25A36, SLC25A46, SLC30A1, SLC30A7, SLC31A1, SLC35A1, SLC35A5, SLC35B4, SLC35F6, SLC38A11, SLC38A6, SLC39A10, SLC39A11, SLC39A8, SLC40A1, SLC41A2, SLC43A3, SLC4A10, SLC4A1AP, SLC4A7, SLC5A3, SLC6A6, SLC71A2, SLC7A7, SLC8A1, SLC9A9, SLCO2B1, SLFN11, SLITRK2, SLU7, SLX4IP, SMAD2, SMAD5, SMARCA2, SMARCAD1, SMARCC2, SMC2, SMC3, SMG5, SMIM7, SMURF2, SMYD3, SNF8, SNN, SNRNP40, SNRPB, SNRPD1, SNRPF, SNX11, SNX13, SNX27, SNX29, SNX4, SOCS6, SOD1, SORL1, SORT1, SOS2, SP100, SPAG1, SPAST, SPATA13, SPATA6, SPCS3, SPECC1, SPEN, SPG11, SPG21, SPG7, SPINT2, SPPL2A, SPRED1, SPRING1, SPTAN1, SRA1, SRBD1, SREK1, SRGAP1, SRGAP2B, SRI, SRP54, SRPRA, SRRM2, SRRT, SRSF10, SRSF4, SRSF5, SS18, SSH1, SSH2, SSRP1, SSTR2, SSU72, ST18, ST3GAL2, ST7, STAB1, STAP1, STARD3NL, STAU2, STK38, STK38L, STMP1, STRN, STT3A, STX17, STX3, STX5, STXBP4, STXBP5, SUCLG2, SUCO, SUGT1, SUMO3, SUN2, SUPT20H, SUPT5H, SUSD1, SUZ12, SVIL, SVOPL, SWAP70, SYCP3, SYK, SYNCRIP, SYNE2, SYNGR2, SYNJ2, SYT11, TADA3, TAF13, TAF3, TAF8, TAFA2, TAGAP, TALDO1, TARBP1, TASP1, TATDN1, TBC1D15, TBC1D23, TBC1D32, TBCA, TBXAS1, TCEAL9, TCERG1, TCF25, TCF4, TCF7, TCF7L2, TDG, TDRD3, TECR, TENT4B, TENT5A, TENT5C, TESPA1, TET3, TEX10, TEX2, TFB1M, TFCP2, TFDP2, TFG, TFRC, TGFBI, TGFBR1, TGIF1, THAP1, THAP2, THAP6, THBS1, THG1L, THOC2, THOC7, THRAP3, TIMM10, TIMM21, TIMMDC1, TIMP1, TIMP3, TIPARP, TKT, TLN1, TLN2, TLR1, TLR10, TLR2, TLR4, TLR5, TLR6, TM6SF1, TM9SF3, TMBIM1, TMCC3, TMCO1, TMED4, TMED7, TMED9, TMEM106A, TMEM106B, TMEM106C, TMEM107, TMEM126B, TMEM127, TMEM138, TMEM144, TMEM156, TMEM167B, TMEM176B, TMEM184C, TMEM230, TMEM245, TMEM33, TMEM50A, TMEM52B, TMEM59, TMEM71, TMEM87A, TMEM9, TMOD3, TMPO, TNFAIP2, TNFAIP8, TNFRSF11A, TNFRSF13C, TNFRSF1B, TNFRSF9, TNFSF10, TNIK, TNKS2, TNPO1, TNRC18, TNS3, TOM1, TOMM22, TOP2B, TOPBP1, TOR1AIP1, TOX, TP53, TP53BP2, TPGS2, TPP2, TPR, TPST2, TRAF3IP3, TRAF5, TRAFD1, TRAK2, TRANK1, TRAPPC13, TRAPPC2L, TRAPPC8, TREM1, TREM2, TRERF1, TRIAP1, TRIM13, TRIM24, TRIM28, TRIM4, TRIM41, TRIOBP, TRIP11, TRIP4, TRIR, TRMO, TRMT10B, TRMT10C, TRMT11, TRPM4, TRPM7, TRPS1, TSACC, TSC1, TSFM, TSPAN14, TSPAN33, TSPAN5, TSPYL1, TTC14, TTC17, TTC21B, TTC3, TTC31, TTC39B, TTC5, TTF2, TTI1, TTLL3, TTLL5, TTN, TUBA1C, TUBGCP2, TUFM, TUG1, TULP4, TVP23B, TXK, TXN, TXNL1, TYMP, TYROBP, TYW1, UBA1, UBA6, UBAC2, UBASH3B, UBE2A, UBE2G2, UBE2J1, UBE2K, UBE2T, UBE3C, UBIAD1, UBLCP1, UBN2, UBP1, UBR3, UBR4, UBXN4, UCHL5, UCK2, UFL1, UGGT1, UPF2, UQCR11, UQCRC1, URI1, UROD, USF3, USP1, USP10, USP36, USP38, USP4, USP47, USP48, USP53, USP7, UTP14A, VAMP3, VAMP4, VASH1, VASP, VAT1, VAV3, VBP1, VCAN, VCP, VCPIP1, VDR, VEZF1, VKORC1L1, VMA21, VNN2, VOPP1, VPS13B, VPS26C, VPS39, VPS45, VPS54, VPS8, VRK1, VRK3, VSIG4, VTA1, VWA5A, WASHC3, WASHC4, WBP4, WDFY4, WDHD1, WDR1, WDR12, WDR26, WDR44, WDR45, WDR45B, WDR48, WDR75, WDR82, WDR91, WIPF1, WIPF2, WLS, WSB2, WWP1, XBP1, XPO1, XPO4, XPO5, XRCC2, XRN2, YARS1, YWHAH, YWHAZ, ZBED5, ZBTB1, ZBTB10, ZBTB20, ZBTB24, ZBTB38, ZBTB43, ZBTB44, ZC3H12A, ZC3H12C, ZC3H14, ZC3H7A, ZC3HC1, ZCCHC7, ZCRB1, ZDHHC17, ZDHHC5, ZDHHC9, ZFAND2A, ZFHX3, ZFHX4, ZFP36, ZFP36L2, ZFP90, ZFYVE16, ZFYVE26, ZKSCAN4, ZMIZ1, ZMPSTE24, ZMYM2, ZMYM6, ZNF124, ZNF143, ZNF148, ZNF195, ZNF25, ZNF264, ZNF266, ZNF28, ZNF280D, ZNF318, ZNF350, ZNF366, ZNF37A, ZNF43, ZNF445, ZNF451, ZNF462, ZNF519, ZNF544, ZNF577, ZNF587, ZNF595, ZNF652, ZNF680, ZNF7, ZNF701, ZNF704, ZNF706, ZNF75A, ZNF766, ZNF791, ZNF844, ZNF880, ZNG1A, ZNG1B, ZNG1F, ZRANB3, ZSWIM6, ZUP1
Column: 41467_2025_61422_MOESM5_ESM.xlsx-Table_3-Supplementary_Table_3_Up-regulated_genes_in_Cluster_3_vs_Cluster_2_in_the_sc-SMART-seq_dataset

Paper: PMC12310969 (part 1 of 2)
